Paper: PMC4183120
Source: Rummagene, which extracts columns of genes from supplementary tables. Genes are given as human symbols even where the study used another organism, and not in the table's order.

Column: fendo-05-00158.nxml--Receptor_name
Caption: of nociception by NPFF/NPAF has been largely studied and reviewed in Ref. (5, 14–16, **2**)  Summary of the effects of mammalian RF-amide peptides on the modulation of nociceptionNPFFRFRPQRFPPrRPKisspeptin
Genes (5): NPFFR1 NPFFR2 QRFPR PRLHR KISS1R
